Source: Rummagene, which extracts columns of genes from supplementary tables. Genes are given as human symbols even where the study used another organism, and not in the table's order.

Genes (5): AR FOXM1 HDAC4 METTL3 MYC
Column: 41420_2025_Article_2680.nxml-Table_1-Target

Paper: PMC12365139
